Gene lists read by software from the paper's tables and supplementary files (Rummagene). Names were converted to human gene symbols, whatever the organism studied; row order is not kept.

Genes (742): EXOSC6 PRMT1 ZBED1 ZDHHC9 CCNY COPB2 ZMPSTE24 FHOD1 JTB INTS12 THRA MANF PKM ACTN1 CKAP5 COL3A1 ACSL3 RCC2 DDX39A ARHGAP1 RALB ZBTB21 COL8A1 GPX7 RAI14 TMEM60 SPAG9 TLCD3A TFDP1 CFL1 P4HA2 PRUNE2 POLR1D EXT1 LIMS1 RYBP DYNLT1 LRRC15 SLC30A7 P3H1 PLAU TMEM87A DAD1 VMP1 ENO1 LLGL1 AHNAK2 CSRNP1 RIPK2 SLC2A3 PTPN1 RNF149 SH3PXD2B CDR2L HEG1 BGN COLGALT1 RPN1 MSH6 LRRC17 GOLIM4 MALL KDELR3 GOLGA5 FHL2 PGK1 MECOM SEPTIN9 PCOLCE TENM3 GMPPA PXDN GPSM1 FAM20C RBMS1 SIX4 MYADM CBFB UFC1 SLC61A1 TRIB2 ZNF704 OXSR1 COL12A1 PMEPA1 SRP19 PIK3R2 PTGFRN GOLGA3 TMEM183A MRPL14 ACTG1 LAMC1 DCTN2 RCAN1 SMARCC1 NNMT TMX1 ARPC5 TSC22D2 LSM7 ENG PGAM1 CNOT2 SERPINH1 UNK PSME4 COL6A2 PFN1 POFUT2 LAMA2 NPTX2 PDIA5 UBE2S TCEAL8 MAPRE1 TXNDC12 ITPRIP LMO4 ATP6V1B2 ZNF827 DYRK2 ITGA11 NOX4 SLC4A7 CALR ADSL NAGK DUSP11 KIF13B PRELID1 ITGA10 APPL2 CD99 FABP5 COL8A2 LYN ARFGAP1 MT1F MORF4L2 FKBP11 H2AZ1 TMEM158 LSM1 EML1 SLC49A4 LACTB RNF115 CACNB3 BANP TTYH3 TAP1 SEC61G FAF2 GABARAPL2 GNB1 CMIP POFUT1 PRSS23 ADAM19 COL1A2 SNAI2 CMTM4 PDLIM1 SELENON AEBP1 DYNC1H1 CDC123 CRY1 ZNF207 TSC22D1 TMEM258 TTC3 ASAP1 MAP1LC3B PAICS MAPRE2 RASL11B HNRNPAB CHIC2 SYTL2 MAGED1 HSP90B1 SRP54 KCTD5 CDK19 MVP WHR1 MMP2 FAAP100 CMTM6 ATG101 TMEM9B TAGLN2 EPHB4 ELN C5orf15 PGAM4 WDFY1 SMS DCUN1D5 PDLIM3 NUDT1 TMEM45A MAP4K4 IRAK1 SLN DCBLD2 CDC25B BICD2 RAB11FIP5 TNFAIP6 OLFML2B ANKRD50 DAP RAB31 MRPL17 ENAH IDS PRMT2 FIBP EIF4E2 KCNMA1 TMED9 DIABLO IRX5 AKIP1 GSTO1 EMP3 RNF121 DUSP23 TPGS2 GAR1 CMTM3 MSN UBE2N COL1A1 SLC9D1 RALA TPI1 SRPX2 S100A16 ARMC10 FNIP1 MACROH2A1 MARCKS NCK2 APH1A SPSB1 IFT25 TIMP2 NFKBIZ RPL26L1 FLNC PPP2CA PRICKLE2 SMTN HSBP1 SMARCA4 PARVA CLIC1 FAT1 PPP2R5C SLC39A1 RHOC COQ10B PLIN3 RARA NME1 HLA-DQA1 SIRPA TGFBI GUK1 CMTM8 CAMK1D RSPRY1 RAB34 LAMTOR1 CARS1 LRRFIP2 FEZ1 H3-5 TMSB10 YARS1 UBE2D3 CTHRC1 ITGB1 SLC15A4 YWHAQ ZNF275 AP2M1 OSTC HSPA5 SSR2 UBE2A RARS2 TM9SF1 AFAP1 PITHD1 GLG1 SARNP ARPC5L MAPK6 VGLL4 GMPS SDF2L1 EMC7 SHC1 NSF AMPH COL5A1 NIBAN2 FRMD6 CPXM1 SH3PXD2A DHX32 CSRP2 BAG3 TOMM34 DPY19L1 EIF6 SUMO3 HYAL2 OLFML3 NREP SRF DERL1 PPP1R18 ECM1 SPON2 XPNPEP1 CNIH4 B4GALT5 SERTAD4 SLC20A1 TPM1 SRSF9 RTKN CTSB GLB1 LAMP1 TCEAL9 PKD1 PAPSS2 EIF4G3 RPS6KB2 CDH11 CRABP2 PELO OSTF1 CALU ARL2BP COMMD7 IFI16 TPM4 FILIP1L SLC52A2 CRELD2 MYO18A ARCN1 TXN CLEC16A HSPA8 TUBB2B PTPA NDFIP2 TIMP1 GLRX3 PHACTR2 FHL3 MXRA5 CHSY1 TMEM98 GASK1B THBS2 TBC1D20 AP3B1 ENTR1 MPZL1 PTRH2 BAMBI TUBB3 CLTA UQCC2 NONO TCF4 PCNX4 PTDSS1 SLC2A10 LAMP2 COL6A3 RPLP0 KDELR2 STEAP1 PLPP1 SH3GLB1 UTP11 TMCO1 DIP2B RAB35 RBM23 NXT1 LHFPL2 CHN1 ACAN GLIS3 EIF4A3 TSHZ3 CEMIP2 CDK4 TGIF1 CTSK COPS7A RCN1 DKK3 PLEKHA1 CAMK2N1 POSTN COMMD3 XYLT2 PSD3 WDR1 MAFB CYBC1 FNDC1 PIP4K2A SCRN1 YIF1A GPX8 MTMR9 ID3 CDKN1A FUCA2 COPG1 CNEP1R1 CFB LARS1 MYC STN1 R3HDM4 HTRA1 TRAPPC3 BAX ITM2C GSPT1 ITGA5 COL16A1 MDK PCSK5 RNF24 CHD4 HMGN1 KDM2B GLT8D2 CANT1 PDPN PPHLN1 NAV1 CHFR KIFAP3 TCF12 TSPAN9 TSPAN13 RAB32 GNL3 TDG ZNF462 PDGFRL DYM COLEC12 CERK XXYLT1 ARF5 SFRP4 ERC1 HSPH1 COL5A2 STT3A MED20 XPOT SLC35B2 SWI5 PCGF2 BASP1 FAM171A1 TUBA1A DNMT1 NIPA2 CADM1 ACVR1 SCAMP1 NPC1 LPAR1 NEU1 SNX27 SIPA1L2 AKAP13 SELENOS SPON1 EIF4G2 RRBP1 XBP1 FHOD3 CTNNBL1 WDR6 PSMA5 DOCK7 DEGS1 SEC61B PBX3 DPYSL3 MAD2L2 ERLEC1 GLA CA12 SEC31A ISY1 DESI2 ILF2 TRAF3IP2 MAP3K7 PPIC DDOST CERCAM TNC SSC5D EFR3A RBFOX2 CSNK1E CCDC6 PPFIBP1 SLC3A2 INPP1 PIEZO2 IER3 CAPZB PLOD1 NABP2 AXIN2 PTBP3 DYNC1LI2 SLC50A1 PTBP1 CD276 LY96 CYFIP1 COL14A1 ITGAV ETV5 IARS1 FAM89B DMRT2 MMP11 IFNGR2 COPZ1 HLA-DRB4 LRRC42 HCFC1R1 APCDD1L PIGC DUSP1 MYDGF FSTL1 MNT COPS3 CLSTN1 COL6A1 QPCT DENND5A IFT20 GGA2 FARS2 TXLNA PTEN EVL ARPC2 MACROH2A2 RDH11 FAP XRN2 ATL3 CDC42EP5 HLA-A ARFGAP3 SURF4 EIF2B2 ATP6V1A LYRM2 ATP6V0B TPM3 PALLD GORASP2 CHPF TBCB CCDC117 DCTD HSPA12B SPATS2L ANGPTL2 TWIST1 RAB23 SLC37A3 KIF5C CHMP1B CERS5 SERPINE1 ACTR2 GUCY1A1 SULF2 ARMCX2 RUNX1 TMED2 GBA1 LOX DNAAF5 U2AF2 SLC35B1 MAP1B BHLHE40 GJA1 SPARC TSPAN17 CBX3 FARP1 CASP3 ZDHHC16 NT5DC2 TEAD2 VKORC1 RASSF1 NTM COL7A1 RCN3 SDF2 KDM5B PDGFRB NPM3 ANKRD13A CNN3 DYNC1I2 CEP15 AGPAT4 TMED3 FSCN1 COL18A1 BOP1 NDEL1 KLF6 EPRS1 CHMP4B TFG SLC16A3 TGFB3 FAM220A ZNF428 SLC22A17 PLOD2 TNFRSF19 TRAM2 TMEM119 SAE1 PCNX1 ATP6V1D TIA1 ZSWIM8 ERCC1 PPP1R14B SLCO2A1 KDM1A ELAPOR2 EIF2AK1 IQSEC1 NUP93 PIM1 MRGBP SMOC2 P4HB LAPTM4B WDR46 MARCKSL1 UBN1 ARF4 METRNL SYT11 TPST2 RNF144A STX2 PRDX4 TM9SF2 HELZ2 SINHCAF NAP1L4 COPB1 DNAJB11 CKAP4 SPARCL1 SCARB2 GLIPR2 IGFBP7 PTPRK WDR33 B4GALT7 STRN3 GNPDA1 SLC44A1 MIF CRISPLD2 ACBD3 RABAC1 COPA ANO1 ICMT LBH THY1 UBE2J1 POLE3 CTSA UBE2E1 ARF1 ITGB5 COPZ2 SEC61A1 EHD4 PPP4R1 RETREG1 BMP1 KLC1 RAB3IL1 TUBB2A WIPI1 ATOX1 CNN2 TAGLN MTMR11 BABAM2 COP1 CLEC11A SRPRB SPOCK1 ZCCHC14 GADD45A VPS37C
Column: 12920_2019_518_MOESM3_ESM.xls-Sheet1-Unnamed_1
Caption: were performed for module enrichment analysis. The results showed that only the red module (75**3**)  The identified red module genes (DD signature). (XLS 120 kb)

Paper: PMC6624179
